Source: Rummagene, which extracts columns of genes from supplementary tables. Genes are given as human symbols even where the study used another organism, and not in the table's order.

Genes (179): ABCF1, ABHD12, ACKR3, ACO1, AGA, AGPAT5, ALDH6A1, ARFGEF3, ARHGEF3, ARL6IP1, ATG9A, ATL2, ATP13A3, ATP2A2, ATP5F1A, ATP9A, AZIN1, BAX, BBOF1, BLCAP, BMP2, BST2, C5orf63, CA12, CANX, CAP1, CASP8AP2, CD47, CDKN1B, CEP68, CEP95, CERS6, CFL2, CHD2, CHTF8, CLDN12, COPB1, COPB2, CTSZ, CWF19L1, CXCR4, DCTN5, DDOST, DLG5, DNAH1, DSP, DUSP16, EFHC1, EGR2, EIF4A1, EIF4E2, EIF4G3, ELOB, EP300, FBXO42, FEZ2, FGFR1, FLT3, FOSL2, FUCA1, GABARAPL1, GIGYF2, GNG11, GPX7, H2BC14, HACL2, HEATR1, HECTD1, HLA-A, HNRNPC, HUWE1, ICE1, IFFO2, IGF2, INCENP, INS-IGF2, IQGAP1, IRF2BP2, IRF6, IST1, ISY1-RAB43, JCHAIN, LDLR, LMF2, LMO3, LRRC59, LSM8, MANBAL, MBD6, MBNL1, MBTPS1, MCM6, MDM4, MED13, MESD, MET, MICALL1, MIF, MLXIP, MN1, MS4A3, MTCH2, MXI1, MYB, NAV1, NBEAL1, NFASC, NFIC, NIPA1, NOTCH3, NPFFR1, NUP93, OTUD1, P2RX7, PARP1, PATL1, PBXIP1, PDE4DIP, PDE7A, PERP, PHF10, PITPNA, PKM, PLOD2, POU2AF1, PPIB, PPP2CB, PPP6C, PRICKLE4, PTP4A1, PTPRR, RAB11FIP1, RABGGTB, RAP2B, RNF213, SAR1A, SDCCAG8, SETD5, SFPQ, SLC2A1, SLC6A6, SLCO3A1, SMAD3, SMARCD2, SMC3, SNX19, SP1, SPARC, SPTB, SPTBN1, TBC1D23, TEKT3, TENT5C, TFAP4, TGIF1, TIMM23, TMCC3, TMEM184C, TMEM33, TNPO2, TNRC6A, TNRC6B, TP53, TP53INP1, TSC22D1, TUBA1C, UBE2Z, USP48, VEGFA, VTI1A, XYLT2, ZBTB7B, ZEB1, ZKSCAN3, ZMYND8, ZNF267, ZNF395, ZNF625, ZNF791
Column: oncotarget-08-96154-s004.xls-Targets-HG-IEN_vs_NM-Unnamed_11
Caption: were related to ‘microRNAs in cancer’, ‘proteoglycans in cancer’, ‘hepatitis B’ and ‘cell cycle’ (**Supplementary Table 4**)

Genes (210): A1CF, AATF, ABCB7, ACTB, ADAMTS5, AGO2, AGO4, ANKFY1, ANKRD23, ANKRD6, ARHGDIA, ARID4B, ASH1L, ATAD1, ATP13A3, ATP2C1, ATP5F1B, ATP9A, ATXN1, B4GALNT4, BBIP1, BCL2L11, BMPR2, BRCA1, BRF1, BTG2, CALM2, CAND1, CASP7, CCNT1, CDK16, CDK5RAP1, CDKN1B, CELF1, CEP78, CERS6, CHLSN, CLDN11, CLN8, CMTR2, CNBP, CNOT1, COL18A1, CPNE3, CYTH3, DCTN5, DEPDC7, DGCR2, DIPK1B, DNAJC24, DPY19L4, DRAM1, DYNC1LI2, EEF1D, EFNA2, EGR1, EIF4G1, ELMOD1, ERGIC3, ERN1, FAM199X, FAM234B, FBXL19, FBXW2, FIP1L1, FUBP1, GAPVD1, GIMAP8, GLMP, GMPS, GPSM1, GRIP1, H2AC12, H2AC16, H2AC7, HAPSTR1, HELZ, HIC2, HIPK2, HMGA2, HNRNPA0, HNRNPUL1, HOXA9, HSPBAP1, IGF1R, ILF3, IRAK1, JUN, KBTBD2, KDM4C, KIAA0232, KLHL15, LGALS3, LPP, LRIG2, LSM14B, LZTR1, MAGEB3, MAP1B, MAP2K3, MAP4K4, MAT2A, MAT2B, MAVS, MAZ, MBD6, MCL1, MCM3, MIDN, MIER1, MNT, MOB1A, MOGS, MPRIP, MSL3, MYPOP, NBR1, NF1, NFYA, NHSL3, NPDC1, NPLOC4, NSD1, NSD2, NUB1, NUP98, OAT, PABPC4, PABPN1, PANK3, PI4KA, PKNOX2, POGLUT3, POLG, PPP1R18, PPP1R3B, PRNP, PRR14, PRRC2A, PRRC2B, RAB1B, RAB28, RAD54L2, RALBP1, RANBP1, RANGRF, RBFA, RBM38, RCAN1, REEP5, RGL3, RIF1, RPL18, RPL27A, RPS3, RPS6KA2, SAP30BP, SEC23A, SF3B1, SGK2, SIK2, SLC35F5, SLC38A12, SLC38A6, SMAD9, SNIP1, SNX17, SOCS7, SPEN, SPG21, SPTY2D1, SQLE, SRCAP, SRRM2, SSR1, STAT3, STMN1, SUPT5H, TAOK1, TAX1BP1, TIAM1, TLE3, TM2D2, TMCC1, TMEM120B, TMPO, TNRC6B, TOR1AIP2, TUBA1B, TUBA1C, TULP4, UBA52, UBE2D3, UHMK1, VKORC1L1, VPS29, WDCP, WWC1, XIAP, XPO1, ZBTB45, ZC3H12C, ZFYVE9, ZMYM2, ZNF134, ZNF275, ZNF410, ZNF605, ZNF711, ZSWIM8
Column: oncotarget-08-96154-s004.xls-Targets-HG-IEN_vs_NM-Unnamed_13
Caption: were related to ‘microRNAs in cancer’, ‘proteoglycans in cancer’, ‘hepatitis B’ and ‘cell cycle’ (**Supplementary Table 4**)

Genes (754): AAR2, AARS1, ABI3, ACTB, ACTG1, ACTN4, ACTR1B, ADAM11, ADAP2, ADCY1, ADCY9, ADCYAP1, ADGRG6, ADRM1, AGAP2, AGO1, AGO3, AGPAT2, AGPAT3, AIMP2, AKR7A2, AKT2, ALDH18A1, AMDHD2, AMMECR1L, ANAPC1, ANGEL2, ANGPTL2, ANKRD13C, ANKRD52, ANOS1, ANXA5, AP2A1, AP2A2, AP2B1, AP3D1, ARB2A, ARHGAP31, ARHGDIA, ARHGEF2, ARID2, ARID4A, ARID5B, ARL15, ARRB2, ARRDC2, ART5, ATF7IP, ATG9A, ATMIN, ATP11A, ATP2A2, ATP5F1B, ATP5F1E, ATP5MC3, ATP9A, ATXN2L, BAG6, BAZ2A, BCAR1, BCAT1, BCL2L12, BCL9, BCOR, BCR, BET1, BET1L, BHLHE40, BLCAP, BMAL2, BMP2, BRAF, BRD2, C17orf107, C2CD2, C6orf47, C6orf62, C8orf33, CACNG8, CAMK2G, CAMSAP3, CAMTA2, CAPN15, CAPN2, CAPNS1, CARHSP1, CAVIN1, CBX6, CC2D1A, CCDC106, CCDC71, CCNL1, CCNT1, CCNY, CCT8, CD44, CDAN1, CDC25B, CDCA3, CDK12, CDK16, CDK2AP2, CDK6, CDS2, CDT1, CENPB, CGGBP1, CGNL1, CHD5, CHPF2, CHRAC1, CHTF18, CIC, CITED2, CITED4, CKB, CLIP3, CLTC, CLUH, CNN2, CNNM3, CNOT1, CNOT12, CNOT3, COL12A1, COL1A2, COL4A2, COL5A1, COLGALT1, COPA, COTL1, CREBBP, CSNK1D, CSNK2A1, CSNK2A2, CSRP1, CTNNA1, CTNNB1, CTNNBIP1, CTNND2, CTSA, CTU2, CXCL12, CXCL16, CXXC5, CYB5R3, CYTH3, DACT1, DCXR, DDIT4, DDOST, DDX11, DDX17, DDX23, DDX24, DDX54, DENND4B, DESI1, DHX57, DICER1, DIDO1, DLG5, DLGAP4, DMAC2L, DMWD, DNAJC13, DOT1L, DPYSL3, DUSP18, DUSP2, DUSP5, DUT, DVL1, E2F2, EBNA1BP2, EDC3, EEF2, EEF2KMT, EGR1, EIF3D, EIF3K, EIF3M, EIF4A1, EIF4A2, EIF4G1, EMP3, EMSY, EN2, ENO1, EPAS1, EPHA2, EPHA4, EPN1, ERF, ERP29, ESPL1, ESS2, ETV5, EWSR1, EXD3, EXOC7, EYA4, F2R, FAAP100, FAM107A, FAM110A, FAM171A2, FAM53C, FANCG, FARSB, FASN, FBN2, FBRSL1, FBXL16, FBXL17, FBXL19, FGFR1, FKBP4, FKBP8, FLII, FN3KRP, FOXO3, FOXRED2, FRAT1, FRZB, FZR1, G3BP1, G6PC3, GABARAPL1, GABBR1, GAK, GART, GATAD2B, GDI2, GFER, GGA3, GLIS2, GNA12, GNB1, GNB2, GORASP1, GPRASP2, GPRIN1, GPX8, GRAMD1A, GRAMD4, GRB10, GREB1, GRIP2, GSK3A, GSR, GTF3C1, H1-4, H2AC11, H2AC12, H2AC17, H2AC18, H2AC19, H2AC7, H2AX, H2BC5, H3C10, HCFC1, HHIPL1, HIC1, HINT1, HLA-B, HLX, HM13, HMGA1, HMGN1, HNRNPC, HNRNPU, HOMER1, HOXA9, HOXB8, HOXC11, HOXD11, HPCAL4, HSPA1A, HSPA1B, HSPB1, HSPD1, HTRA2, HUWE1, IER3, IER3IP1, IER5, IGF2, IGSF8, ILK, ILKAP, INPPL1, INSIG1, INTS13, INTS3, INTS6, IP6K1, IRAK1, IRF2BP1, IRF2BP2, IRF4, IRGQ, IRS1, IRS4, ISYNA1, ITIH3, JAGN1, JCAD, JUN, KCNJ11, KCNK1, KCTD11, KIAA1549, KIF18B, KIFC3, KLHL15, KMT2B, KMT2D, KMT5C, KPNB1, L3MBTL2, LAIR1, LARP1, LARP4B, LARP6, LDLR, LDLRAD3, LENG8, LGALS3, LIMS1, LIPA, LMNA, LMO4, LNPEP, LRP1, LRP3, LTBP3, LY6E, LYNX1, LYPLA2, MAD1L1, MAFG, MAN2A1, MAN2C1, MAPK7, MAPKBP1, MATR3, MAX, MAZ, MBD6, MCRIP2, MED15, MED16, MED28, MEPCE, MEX3C, MEX3D, MFHAS1, MGRN1, MICAL2, MICAL3, MIDN, MIEF1, MIF, MINK1, MLF2, MNT, MOGS, MORN4, MRPL11, MRPL46, MRPS16, MRPS2, MRS2, MT-ATP6, MT-CO1, MT-CO2, MT-CO3, MT-CYB, MT-ND1, MT2A, MTA1, MTCL2, MTHFD1, MTOR, MTSS2, MYC, MYO10, MYO18A, MYO6, NACC1, NANOS1, NCEH1, NCKAP5L, NCKIPSD, NCOA2, NCOA3, NCOR2, NCS1, NDE1, NDUFAF2, NDUFAF3, NDUFB10, NDUFB9, NEIL1, NFIX, NFKBIZ, NHSL3, NKX6-1, NLGN2, NME4, NMT1, NOC2L, NOL7, NOL9, NONO, NOP2, NOP9, NOTCH2, NR1D2, NR6A1, NRARP, NUCLEOLIN, NUDT2, NUFIP2, NUP153, NUP214, NUS1, NXPH4, OAZ1, OGFOD3, OGFR, OPRD1, ORMDL2, OS9, OTUB1, PA2G4, PABPC1, PABPC1L, PABPN1, PAFAH1B1, PAFAH1B2, PAGR1, PAK2, PAK4, PALLD, PALM2AKAP2, PBX2, PCDHGB2, PCNA, PDE4A, PDGFRB, PDPK1, PDXK, PEDS1-UBE2V1, PELP1, PGGHG, PGPEP1, PHC2, PHF12, PHF8, PIGC, PIKFYVE, PIM3, PIP5K1A, PKDCC, PKP2, PLCD3, PLEC, PLEKHG2, PLEKHG3, PLEKHM2, PLPP5, PLXNA1, PNPLA2, PNRC1, PODXL2, POGZ, POLD3, POLR2A, POLR2L, POLRMT, POMGNT1, POU3F2, PPDPF, PPM1M, PPP1CA, PPP1R37, PPP1R9B, PPRC1, PPTC7, PRDX5, PRKACA, PRR12, PRRC2A, PSAP, PSMB2, PSMD11, PSMD4, PTAR1, PTGES3, PTMA, PTOV1, PTPMT1, PTPRF, PXK, PYGB, RAB28, RABL6, RACK1, RAI1, RAN, RAPH1, RASIP1, RASSF1, RBM33, RCN1, RD3, RETSAT, RHEB, RHOB, RIPK4, RNASEK, RORA, RPL10, RPL13, RPL18, RPL18A, RPL28, RPL3, RPL36, RPL37, RPL4, RPL7A, RPLP1, RPS14, RPS27L, RPS6, RPS6KA5, RPTOR, RRAGA, RTL6, SACK1G, SALL1, SAMD4B, SAP130, SARAF, SARM1, SAT1, SBF1, SBNO2, SCAMP2, SCD, SCNM1, SCYL1, SEC16A, SECISBP2, SERP1, SET, SF3A1, SF3B5, SGMS1, SGSH, SH3BGRL3, SH3GL1, SH3GLB2, SHROOM1, SIGMAR1, SIK1, SIRT1, SKI, SLC12A6, SLC19A1, SLC1A5, SLC20A1, SLC25A1, SLC25A3, SLC25A46, SLC2A4RG, SLC35B4, SLC35D1, SLC35E1, SLC48A1, SLC7A5, SLC9A8, SLX4, SMAD3, SMARCD1, SMC1A, SMC4, SMCR8, SMPD1, SMPDL3A, SMYD4, SNAPC4, SORBS3, SOX9, SPEN, SPOP, SPPL2B, SPRY4, SPTBN1, SRCAP, SREBF1, SREBF2, SRGAP1, SRM, SRRM2, SRSF1, SRSF6, SS18L1, ST3GAL3, STAM2, STK16, STK40, STMN1, STXBP3, SURF4, SUSD6, SYMPK, SYNGR2, SYPL1, TACC1, TACC3, TADA3, TAF6L, TAPBP, TBC1D13, TBL2, TBX1, TBX2, TCEA2, TCF3, TCOF1, TDRKH, TECR, TGFB1, TIAM1, TIMM44, TJAP1, TK1, TLE2, TLE3, TM9SF3, TMEM131L, TMEM14C, TMEM175, TMEM91, TMUB1, TNC, TNK2, TNKS, TNRC18, TNRC6A, TNRC6B, TOB2, TOM1L2, TOR2A, TP53I13, TPM2, TPM4, TPP1, TRAM2, TRAP1, TRAPPC12, TRIB1, TRIM11, TRIM25, TRIM28, TRIM32, TRIM33, TRIM41, TRMT2A, TRUB1, TSC2, TSC22D3, TSPAN17, TSPAN3, TSPAN7, TSPO, TSR1, TTYH3, TUB, TUBA1A, TUBA1B, TUBB, TULP4, TUSC2, UBA1, UBE2A, UBE2D3, UBE2N, UBE2O, UBIAD1, UBL4A, UBL5, UBQLN4, UBR4, UFC1, ULK1, ULK3, UNKL, UPF1, URB1, USP12, USP14, USP21, USP36, VDAC1, VPS18, VPS37C, WBP2, WDFY2, WDR37, WDR45B, WDR54, WDR6, WIPF2, WIPF3, WNT5A, YBX1, YIPF3, ZBTB7A, ZC3H12C, ZC3H18, ZC3HAV1, ZCCHC14, ZCCHC24, ZCCHC9, ZFP36L2, ZFTA, ZIC5, ZMYM3, ZNF133, ZNF155, ZNF205, ZNF207, ZNF212, ZNF256, ZNF282, ZNF318, ZNF512B, ZNF514, ZNF552, ZNF598, ZNF703, ZNF704, ZNF711, ZNF768, ZNF839, ZSCAN18, ZYG11A, ZYX
Column: oncotarget-08-96154-s004.xls-Targets-HG-IEN_vs_NM-Unnamed_14
Caption: were related to ‘microRNAs in cancer’, ‘proteoglycans in cancer’, ‘hepatitis B’ and ‘cell cycle’ (**Supplementary Table 4**)

Genes (1273): AASDHPPT, ABCA8, ABCB10, ABCC3, ABCG2, ABR, ACADSB, ACSF3, ACSL1, ACTB, ACTR1B, ACTR2, ACVR2A, ACVR2B, ADCY7, ADGRG6, ADNP, AFAP1L1, AGFG1, AGL, AGO2, AGPAT5, AKAP11, AKAP12, AKAP7, AKAP9, ALCAM, ALDH5A1, ALDH9A1, ALG10, ALG10B, ALMS1, ALPI, AMMECR1, ANAPC10, ANAPC15, ANG, ANKHD1-EIF4EBP3, ANKRD13A, ANKRD27, ANKRD40, ANKRD6, ANLN, ANO6, ANXA7, AP1S2, AP3M2, APC, APEX1, APOLD1, APPL1, ARF3, ARFGEF1, ARHGAP11A, ARHGAP11B, ARHGAP19, ARHGAP29, ARHGEF10, ARHGEF12, ARHGEF26, ARHGEF40, ARL2BP, ARL4C, ARL5B, ARMCX4, ARPC4, ASH1L, ASPH, ASPM, ASRGL1, ATAD1, ATAD2, ATAD5, ATF1, ATF4, ATF7IP, ATG10, ATG4A, ATN1, ATP10D, ATP1A1, ATP1B1, ATP5MG, ATP6V0A1, ATP6V0E1, ATP6V1G1, ATRNL1, ATXN1L, ATXN7, AUP1, AXIN1, AXL, B2M, B3GALNT1, B3GNT5, B4GALT1, B4GALT6, BARD1, BARHL1, BASP1, BBOF1, BBS7, BCL2, BCL2L13, BCOR, BCORL1, BGLAP, BICD1, BICRAL, BIVM, BLM, BLTP2, BLTP3A, BMAL2, BMP2, BMP2K, BMP6, BMPR2, BNIP2, BORA, BRCA1, BRCA2, BRD3, BRIP1, BRWD1, BTC, BTF3L4, BTNL9, BUB1B, BUD13, BYSL, C15orf40, C16orf46, C17orf58, C18orf54, C19orf25, C1D, C1QTNF3, C1orf198, C1orf53, C21orf91, C5orf34, C6orf120, C6orf62, CA13, CA8, CAB39L, CADM1, CADPS2, CAMK4, CANX, CAPNS1, CASP7, CBX3, CBX6, CCDC121, CCDC14, CCDC15, CCDC150, CCDC174, CCDC18, CCDC47, CCDC7, CCDC86, CCL3L1, CCN2, CCNE1, CCNO, CCNY, CCSAP, CCT4, CCZ1, CCZ1B, CD164, CD55, CD83, CDC14A, CDC20, CDC25A, CDC50A, CDC7, CDCA4, CDK1, CDK12, CDK14, CDK5RAP2, CDKN2A, CDKN2D, CDKN3, CDON, CELF1, CEMIP2, CENPA, CENPE, CENPF, CENPI, CENPK, CEP128, CEP162, CEP170B, CEP19, CEP295, CEP43, CEP55, CEP78, CERS6, CFL2, CGNL1, CHD7, CHDH, CHM, CHML, CHP1, CHPT1, CHST12, CHSY3, CIB2, CILK1, CIT, CKAP2L, CKAP4, CKLF, CLIC1, CLIP2, CLIP4, CLK1, CLK4, CLN6, CLSPN, CLSTN1, CLTC, CLVS1, CMPK1, CMPK2, CMTM6, CNEP1R1, CNTNAP3, CNTNAP3B, COBLL1, COCH, COL1A2, COMMD7, COPS3, COPS7A, COQ3, CORO2B, COX16, COX5A, CPNE4, CPSF6, CREB3L2, CREBL2, CREBRF, CREBZF, CRK, CRLF3, CRTC2, CSGALNACT2, CSTF1, CTCF, CTH, CTNNBIP1, CTPS2, CUL3, CUL5, CUZD1, CXCL2, CYC1, CYP24A1, CYP4V2, CYRIB, DAAM1, DBF4B, DBT, DCAF8, DCBLD2, DCP1A, DCXR, DDHD1, DDX24, DDX3X, DDX50, DDX54, DEAF1, DEGS1, DEK, DENND1A, DEPDC1, DHCR24, DHFR2, DHX15, DICER1, DIMT1, DIS3L, DLAT, DLC1, DLG4, DLG5, DLGAP5, DNAJB4, DNAJB5, DNAJB9, DNAJC19, DNAJC3, DNAL1, DPP9, DSN1, DSP, DST, DSTYK, DTL, DUSP14, DUSP16, DYNLL2, DYNLT1, DYRK1A, E2F5, E2F8, EAF1, EAF2, ECT2, EDRF1, EEA1, EEF1A2, EFCAB11, EFNB2, EGR1, EHBP1, EHBP1L1, EI24, EIF2AK3, EIF2S1, ELK4, ELL2, ELOA, ELOVL1, ELOVL5, EMB, EMC1, EMC7, EME1, EML1, ENC1, ENDOD1, ENOSF1, ENPP4, ENTPD3, ENTPD5, ENTPD7, ENTREP1, EOGT, EP300, EPDR1, EPM2A, EPM2AIP1, EPS8, ERCC3, ERCC4, ERCC6, ERCC6L, ERFE, ERG28, ERICH5, ERLIN2, ERMP1, ESCO2, EXO1, EXOC4, EXTL2, FAABTP, FAAP20, FADS1, FAIM, FAM110C, FAM111B, FAM120AOS, FAM171B, FAM199X, FAM20B, FAM222A, FAM241A, FAM241B, FANCI, FANCM, FAXC, FBN1, FBXO25, FBXO3, FBXO31, FBXO36, FBXO4, FBXO5, FBXW2, FEM1C, FEN1, FERMT1, FGF2, FHDC1, FIRRM, FKBP15, FLVCR1, FNBP1, FNDC3B, FOCAD, FOS, FOXA1, FRK, FSCN1, FUBP1, FZD1, FZD4, FZD5, FZD7, G2E3, G3BP1, GAB2, GABPB2, GALNT12, GALNTL6, GAPDH, GAREM2, GARIN5A, GAS2L3, GATAD1, GATB, GATM, GCH1, GEN1, GFOD1, GID8, GIGYF1, GINM1, GLCCI1, GLI4, GNAS, GNPDA1, GNRH1, GOLGA6A, GOLGA6C, GPATCH8, GPC4, GPR137B, GPR137C, GPR180, GPR19, GPR37, GPSM1, GPSM2, GRHL1, GRIA1, GRK3, GSE1, GSK3A, GTF3C4, GTPBP1, GULP1, GXYLT1, H4C11, H4C14, H4C2, HACD3, HADH, HAS3, HASPIN, HAUS3, HBEGF, HCN3, HCN4, HDAC11, HDLBP, HEATR5A, HELZ, HERC2, HES6, HESX1, HIBADH, HIC2, HINT3, HIPK2, HIPK3, HIVEP1, HJURP, HMGCS1, HMGN1, HMMR, HNF1B, HNRNPF, HOOK3, HOXA10, HOXA13, HOXB5, HOXB9, HRH1, HS3ST3B1, HSP90B1, HSPA1A, HSPA2, HSPBAP1, HTT, HUWE1, HYCC1, HYCC2, HYLS1, ICAM3, ICMT, ID1, ID2, ID4, IDH3B, IDI1, IFNLR1, IFRD1, IGDCC4, IGF1R, IGFN1, IL15, IL17RB, IL1R1, IL1RAP, IL6, IL6R, IL6ST, IL7, IMPA1, INIP, INPP5F, INSIG1, IQCC, IQGAP1, IRAK1, IRAK4, IRGQ, IRS4, IRX4, ITGAV, ITGB1, JADE1, JAGN1, KAT2B, KATNAL1, KBTBD11, KCNC4, KCNH1, KCNMB4, KCNS3, KCTD12, KCTD15, KDM1B, KDM4D, KHDC4, KHDRBS3, KIAA1143, KIAA1671, KIAA1958, KIDINS220, KIF14, KIF15, KIF18A, KIF20A, KIF23, KIF24, KIF5B, KIF5C, KIFAP3, KLF10, KLF3, KLHL15, KLHL23, KLHL42, KLHL8, KNL1, KPNA3, KPNA5, KRIT1, L2HGDH, LAMTOR5, LARP1B, LARS1, LDLR, LEAP2, LEPROTL1, LGMN, LHFPL4, LHFPL6, LIMCH1, LIMS1, LIN9, LIPA, LMAN1, LMLN, LMNB1, LMNB2, LOXL2, LRIG1, LRP8, LRRC1, LRRC58, LRRC8C, LRRC8D, LRRCC1, LRRFIP1, LRRFIP2, LSM14B, LTBP3, LYPD6, LYRM7, LYSMD3, MACF1, MACIR, MACROH2A1, MAD2L1, MAN2A2, MANF, MAP1LC3B, MAP3K1, MAP3K21, MAP6D1, MAPK8IP2, MAPK9, MBNL3, MCAM, MCFD2, MCM10, MCM3, MCM6, MCM9, MDM2, MDM4, MED13, MED13L, MED22, MEIS2, MELTF, METTL9, MEX3B, MGRN1, MIB1, MINDY2, MIPOL1, MIS12, MIS18BP1, MKI67, MKNK2, MLF1, MLLT6, MMAB, MMP20, MNS1, MOAP1, MOSMO, MPP2, MPPED2, MPZL1, MRPL13, MRPL43, MRPL50, MRTFB, MSANTD3, MSH6, MSN, MSRB3, MT1F, MT1X, MTAP, MTDH, MTERF3, MTMR12, MTRFR, MTSS1, MXD4, MXI1, MYB, MYC, MYLIP, MYO1D, MYPN, N4BP2, NAA20, NAA50, NAB1, NAP1L4, NAPA, NASP, NBN, NCAPH, NCBP1, NCBP2, NCEH1, NCOA3, NCOA6, NDE1, NDFIP2, NEDD1, NEDD4L, NEIL3, NEK1, NEMP1, NFATC2, NFATC3, NFIB, NFKBIL1, NFKBIZ, NFYA, NGRN, NHLRC2, NHLRC3, NHSL1, NIN, NIPA1, NIPAL1, NIPBL, NKRF, NKX3-1, NLK, NMI, NMU, NOB1, NOCT, NOD2, NOL12, NOLC1, NONO, NOP56, NOTCH2, NOXO1, NPHP3, NPNT, NPTXR, NR2F2, NREP, NRG4, NRIP1, NSD1, NSD2, NSD3, NSF, NT5M, NUCB2, NUCKS1, NUDT15, NUDT3, NUF2, NUFIP1, OBI1, OBSCN, ODC1, OGFRL1, OPA1, ORC1, OSBPL10, OSBPL6, OSBPL8, OTUB2, OTUD1, OTUD3, OVOL1, PABPC4, PAFAH1B1, PAK6, PALS1, PANX1, PARM1, PARN, PARP16, PASK, PAWR, PCDH1, PCDH7, PCGF5, PCNX2, PCOLCE2, PCSK9, PDE2A, PDHA1, PDLIM3, PERP, PEX1, PGAP4, PGM3, PGRMC1, PHC2, PHF10, PHF19, PHF6, PHIP, PHTF1, PHTF2, PIF1, PIGM, PIGX, PIK3R4, PIM1, PIP4K2B, PIP4P1, PISD, PITHD1, PITPNB, PITPNC1, PIWIL3, PKP4, PLAGL2, PLAU, PLCE1, PLEKHF2, PLEKHG2, PLK4, PLOD1, PLS3, PMF1, PNP, PODXL, POFUT4, POGLUT3, POLA2, POLD1, POLL, POLQ, POLR1C, POLR2A, POU2F1, PPARG, PPAT, PPM1A, PPP1CA, PPP1CB, PPP1CC, PPP1R12A, PPP1R15B, PPP1R26, PPP2R2D, PPP2R3B, PRADC1, PRDM4, PRICKLE1, PRIM1, PRIMPOL, PRKAA2, PRKAR1A, PRKCSH, PRKD3, PRLR, PRNP, PROSER3, PRPF38A, PRPS2, PRRC1, PRRC2A, PRRC2C, PRRG4, PRSS23, PSMC3IP, PSMD6, PSRC1, PTBP1, PTBP2, PTGR3, PTP4A1, PTP4A3, PTPA, PTPN1, PTPRE, PTS, PUM2, PURA, PURB, PUS1, PWWP2A, PXDC1, PXDN, RAB11FIP2, RAB14, RAB1A, RAB21, RAB23, RAB27A, RAB27B, RAB2A, RAB3B, RAB3D, RAB40B, RAB5A, RAB5B, RAB6A, RAB6C, RAB8A, RAB8B, RABGAP1, RACGAP1, RAD1, RAD21, RAD51, RAD54B, RAD9B, RADIL, RADX, RALGPS2, RANBP3, RAP1GAP, RASL11B, RASSF8, RB1, RB1CC1, RBL2, RBM12, RBM27, RBM4B, RBP7, RCBTB2, RCC2, RDH11, RDM1, RECQL, REEP1, REEP4, RET, RFC4, RFLNB, RFWD3, RFX7, RHBDL1, RHCE, RHOBTB3, RIC8B, RICTOR, RIMKLA, RIMOC1, RLIM, RMI1, RNASE4, RNASEL, RNF103, RNF141, RNF26, RNF6, RNFT1, RNPC3, RO60, ROPN1L, RORA, RPA1, RPAP2, RPAP3, RPGRIP1L, RPL27, RPS29, RPS6KB1, RRM1, RRP1B, RSBN1, RSBN1L, RSL24D1, RSRC1, RTKN2, RUFY3, RYBP, S100A16, SACK1D, SAMD13, SAMD3, SAMHD1, SANBR, SAP30, SARAF, SASS6, SATB2, SAYSD1, SBDS, SCD, SCMH1, SCRN3, SEC23B, SEC24D, SEC63, SEMA4D, SENP1, SENP5, SERAC1, SERTAD4, SETD2, SETD4, SF3B3, SFPQ, SFR1, SGCB, SGMS2, SGO2, SGPP1, SH2B1, SH2B3, SH3BP4, SIRT1, SIX4, SKA1, SLAMF7, SLC16A14, SLC16A6, SLC16A7, SLC19A2, SLC1A4, SLC1A5, SLC25A30, SLC25A40, SLC25A51, SLC26A2, SLC35B4, SLC35F3, SLC35G1, SLC37A3, SLC39A1, SLC39A8, SLC39A9, SLC46A3, SLC48A1, SLC5A3, SLC68A1, SLC71A2, SLC75A1, SLC7A11, SLC7A2, SLC9A5, SLCO3A1, SLF1, SLF2, SMARCA2, SMARCB1, SMC2, SMC4, SMUG1, SNRPD1, SNX10, SNX13, SNX27, SOAT1, SOCS6, SOWAHC, SP3, SP4, SP9, SPAG9, SPARC, SPART, SPATA13, SPCS3, SPDYA, SPIB, SPIN4, SPOP, SPRY4, SPTBN1, SRD5A1, SREBF1, SRRM2, SRRT, SS18, ST3GAL6, STAM, STAMBPL1, STARD3NL, STIL, STK17B, STK3, STK4, STOX2, STX7, STXBP4, SUMO1, SUPT4H1, SYNCRIP, SYNGR1, TAF6, TAF9B, TARBP2, TARDBP, TBC1D22B, TBC1D31, TBC1D9B, TBKBP1, TBL1X, TCEA2, TCERG1, TCF7, TCFL5, TCHP, TDG, TDP1, TENT4A, TENT4B, TEX30, TFCP2L1, TFG, THBD, THEM6, THOP1, THUMPD3, TICRR, TIFA, TIMCC, TIMP3, TJP2, TLCD5, TLE5, TM9SF3, TMC3, TMED10, TMED7, TMEFF1, TMEM106A, TMEM164, TMEM169, TMEM17, TMEM200A, TMEM201, TMEM67, TMPO, TMTC2, TMTC3, TMTC4, TMX4, TNFAIP2, TNFSF13, TNFSF13B, TNPO1, TNRC6B, TOMM40, TOMM6, TOP1, TOPBP1, TOR1AIP1, TOR1B, TOR3A, TP53INP1, TPGS2, TPM4, TRAF3IP3, TRAIP, TRAK2, TRIB3, TRIM2, TRIM23, TRIM59, TRIM68, TRIP13, TROAP, TRPC1, TRPM7, TRPV1, TSLIG2, TTF2, TTK, TTPA, TUBB, TUBGCP3, TUFM, TXN2, TXNIP, TYW3, UACA, UBA52, UBAP1, UBAP2L, UBASH3B, UBE2D1, UBE2D2, UBE2J1, UBE2V2, UBE2W, UBIAD1, UBL3, UCHL3, UCK1, UCK2, UGGT1, UGT8, UNG, UPP1, UQCRC2, USP1, USP12, USP14, USP18, USP34, USP45, USP54, UTP25, UVRAG, VANGL1, VASH2, VCAN, VGLL3, VPS13C, VXN, WBP1L, WDCP, WDR44, WDR47, WDR76, WDR82, WNK1, WNT3, WRNIP1, WWC2, WWC3, XIAP, XK, XPA, XPO1, XPOT, XRCC6, YY1, ZBTB10, ZBTB14, ZBTB18, ZBTB22, ZBTB33, ZBTB34, ZBTB38, ZBTB4, ZBTB41, ZBTB6, ZC3H12C, ZDHHC2, ZDHHC23, ZEB2, ZFP1, ZFP30, ZFX, ZFYVE26, ZFYVE28, ZIC5, ZKSCAN1, ZMAT3, ZMYM1, ZMYND11, ZNF114, ZNF160, ZNF165, ZNF184, ZNF200, ZNF215, ZNF226, ZNF227, ZNF230, ZNF248, ZNF263, ZNF267, ZNF273, ZNF320, ZNF346, ZNF35, ZNF384, ZNF385B, ZNF443, ZNF449, ZNF45, ZNF451, ZNF460, ZNF519, ZNF525, ZNF573, ZNF587B, ZNF611, ZNF641, ZNF652, ZNF701, ZNF704, ZNF708, ZNF780A, ZNF816, ZNF823, ZNF85, ZNHIT3, ZSWIM3, ZXDC
Column: oncotarget-08-96154-s004.xls-Targets-HG-IEN_vs_NM-Unnamed_15
Caption: were related to ‘microRNAs in cancer’, ‘proteoglycans in cancer’, ‘hepatitis B’ and ‘cell cycle’ (**Supplementary Table 4**)

Genes (1024): AASDHPPT, ABCB1, ABCB6, ABCB7, ABHD13, ACACA, ACER3, ACO1, ACOT11, ACVR2B, ADAM12, ADAMTS2, ADNP2, ADO, ADSS2, AFAP1, AFF4, AGL, AGO3, AGPAT5, AHCYL1, AHNAK, AKAP10, AKAP5, AKT3, ALG13, AMER1, AMMECR1L, AMOT, AMPD3, ANAPC4, ANKEF1, ANKRD11, ANKRD13A, ANKRD13B, ANKRD13C, ANKRD17, ANKRD28, ANKRD52, ANO5, ANXA5, AP1G1, AP2B1, APC, ARCN1, ARHGAP35, ARID1B, ARID2, ARID4B, ARL5B, ARNT, ARPC2, ARRDC3, ARRDC4, ARSB, ASAP2, ASGR1, ASH1L, ASTE1, ASXL2, ATAD2, ATAD2B, ATG16L1, ATG9A, ATM, ATOSA, ATP11B, ATP13A3, ATP1B3, ATP2B4, ATP5F1C, ATP5MC1, ATP5MC2, ATP5MF, ATP6V1A, ATXN1, ATXN3, ATXN7L3B, BACE1, BACH2, BAG6, BAK1, BAX, BBX, BCL11A, BCL2, BCL2L2, BCL9L, BCOR, BFAR, BLMH, BMF, BMPER, BNIP2, BOD1L1, BRAP, BRD3, BRI3BP, BRWD3, BST2, BTBD7, BTG2, BUB1, C12orf76, C1orf52, C21orf91, C2orf68, C5orf15, C5orf24, CA12, CA2, CACUL1, CALCB, CALM3, CALU, CAMSAP2, CAND1, CANX, CAPRIN1, CASP2, CASP7, CASP8, CAV2, CAVIN1, CBLL1, CBX2, CBX4, CBX5, CBX6, CCBE1, CCDC117, CCDC127, CCDC88C, CCDC9B, CCNA2, CCNB1IP1, CCND2, CCNE1, CCNF, CCNI2, CCNJ, CCNT2, CCPG1, CCSAP, CCSER1, CD248, CD276, CD93, CDC23, CDC42, CDC42SE1, CDCA4, CDK13, CDK16, CDK6, CDKN1A, CDPF1, CDV3, CEACAM6, CELF1, CEMIP, CEMIP2, CEP41, CEP68, CEP97, CFAP20, CFAP91, CHAMP1, CHDH, CHIC2, CHM, CHST10, CHSY1, CHTOP, CKB, CLDN1, CLEC2D, CLMN, CLPTM1L, CLTC, CNN2, CNOT1, CNOT12, CNOT8, CNOT9, COG8, COL15A1, COL19A1, COL1A1, COL1A2, COL21A1, COL3A1, COL4A1, COL4A2, COL4A5, COL5A1, COL5A2, COL5A3, COL6A1, COL6A2, COL6A3, COL7A1, COMMD2, CORO1C, COX15, COX7A2L, CPEB3, CPS1, CPSF7, CPT2, CREB5, CRISPLD1, CRKL, CSDE1, CSNK1E, CSNK1G1, CTC1, CTDSPL2, CTNNB1, CTNND1, CTXN1, CUEDC1, CYCS, DBT, DCAF12, DCAF7, DCTN1, DCUN1D5, DDI2, DDOST, DDX17, DDX21, DDX3X, DDX3Y, DDX5, DDX6, DEF8, DENND4A, DENND5B, DHCR24, DHX16, DHX33, DHX9, DIAPH2, DICER1, DLD, DNAJB11, DNM3, DNMT3A, DNMT3B, DOT1L, DPYSL2, DPYSL5, DTWD2, DTX4, DUSP2, DVL3, DYNLT1, E2F7, EDEM3, EEFSEC, EEIG2, EFTUD2, EHD2, EIF2S1, EIF2S2, EIF4A2, EIF4E2, EIF4H, EIF5A, EIF5A2, EIF6, ELF2, ELN, ELOVL4, EMC2, EMP1, EMP3, EMSY, ENPP5, EPRS1, EPS15L1, ERAP1, ERC1, ERCC6, ERICH1, ERRFI1, ETNK1, EVL, EZH2, F11R, FAM120A, FAM135A, FAM13B, FAM167A, FAM193B, FAM76B, FAN1, FARP2, FASN, FAT1, FBN1, FBN2, FBXO41, FBXW2, FBXW7, FEM1B, FEM1C, FERMT2, FERRY3, FGA, FGB, FGG, FITM2, FNBP1, FNDC3B, FOXJ2, FOXO3, FRAT2, FREM2, FRS2, FSAF1, FSTL1, FZD5, G2E3, G3BP1, GABPB1, GAL3ST3, GAN, GAPDH, GARRE1, GATAD2B, GCN1, GCNT2, GDA, GGCT, GGPS1, GID8, GIGYF2, GIT2, GJB3, GLG1, GLO1, GLUD2, GMFB, GMPS, GNAI2, GNB1, GNB4, GNG12, GPCPD1, GPHN, GPI, GPX7, GRINA, GSK3B, GTF3C4, H2BC18, H4C1, H4C3, H4C5, HACL1, HADHA, HAPSTR1, HAS2, HAUS8, HBP1, HDAC4, HDGF, HEBP2, HECTD1, HECTD4, HELZ, HERC1, HIF1A, HINT3, HIPK1, HIVEP3, HMGCLL1, HMGCR, HMGCS1, HNRNPA1, HNRNPF, HNRNPH3, HNRNPU, HNRNPUL1, HOXA10, HOXD1, HP1BP3, HRK, HTT, HUWE1, HYCC1, HYCC2, IARS2, IBTK, ID3, IFI16, IFI30, IGFBP1, IGFBP3, IL10RB, IMP3, IMPDH1, INSIG1, IQCH, IREB2, IRF2BP2, IRGQ, ISG20L2, ISLR, ISOC1, ISY1, ISYNA1, ITGA11, ITGA5, ITGB1, ITGB5, ITPRIPL2, JAGN1, JARID2, JMJD1C, JOSD1, JPT1, JUN, KCNJ6, KCTD15, KCTD20, KCTD5, KDM1A, KDM5B, KDM6B, KIAA1549, KIAA1586, KIAA1614, KIAA2013, KIDINS220, KIF26B, KIF5B, KLF12, KLF4, KLHDC10, KLHDC3, KLHL15, KLHL28, KMT5A, KMT5B, KMT5C, KPNA1, KPNA4, KRT80, LAMA2, LAMC1, LAMC2, LAMP1, LAMP2, LAMTOR1, LAPTM4B, LARP4B, LARS1, LASP1, LATS1, LCLAT1, LDAF1, LDLRAP1, LENG8, LIF, LIMA1, LMNB1, LOXL2, LPAR1, LPL, LRIG3, LRP6, LRP8, LRRC58, LTAP1, LTN1, LUZP1, LYSMD1, LZIC, MACC1, MACROH2A1, MADD, MAFB, MAFG, MAGOHB, MAP1B, MAP4K4, MAPK1IP1L, MAPK6, MAPK8, MARK3, MATCAP2, MAVS, MAZ, MBD4, MBTD1, MCCC2, MCL1, MDM2, MED13, MED13L, MED14, MED28, MED8, MEF2C, MEST, METAP2, MFAP3, MGAT4A, MIB1, MICB, MIDEAS, MKI67, MKLN1, MLXIP, MMP15, MMP16, MMP2, MMP24, MMS19, MOB1A, MORF4L1, MORF4L2, MPHOSPH9, MPZL3, MRFAP1, MRPL17, MRPL50, MRTFB, MSH6, MSL3, MTCL2, MTHFD2, MTMR9, MTPN, MTSS2, MYBL2, MYCBP2, MYCN, NARS1, NAV1, NAV3, NBEA, NCAPD2, NCKAP5, NCOA3, NDST1, NEXMIF, NFIA, NFIB, NFKBIL1, NFXL1, NHLRC2, NHSL3, NIPSNAP3A, NKIRAS2, NKTR, NLE1, NME7, NMI, NNMT, NOL11, NOL4L, NOP58, NOTCH2, NOVA1, NOVA2, NPC1, NR3C1, NRAS, NRBP1, NREP, NRIP1, NSD1, NSD2, NTMT1, NTN4, NUCKS1, NUDT16L1, NUDT3, NUFIP2, NUMB, NUP62, NXF1, NYAP2, OBSL1, OIP5, OSBPL11, OSTC, OTUD4, OTULIN, OXCT1, P3H1, PAG1, PALM2AKAP2, PAN2, PANK3, PAPSS1, PARG, PARP1, PATZ1, PCDHA9, PCGF3, PCSK5, PDCD4, PDCL, PDE3A, PDE7B, PDHB, PDHX, PDIK1L, PDP1, PDRG1, PDS5B, PEA15, PEPD, PFKM, PGAP2, PHLPP2, PI15, PIAS2, PIGA, PIGS, PIGV, PIK3C3, PIK3R1, PIK3R3, PIKFYVE, PILRB, PIM2, PITPNB, PLAA, PLAG1, PLXNA1, PM20D2, PMP22, POFUT4, POLDIP2, POLR3B, POMGNT1, POSTN, POU2F2, PPIC, PPID, PPM1D, PPP1R10, PPP1R13B, PPP1R14C, PPP1R15B, PPP6R3, PPT1, PRCP, PRDM1, PRDM11, PRDX1, PRKAA1, PRKAB2, PRKRA, PRMT1, PRMT2, PRMT6, PROSER3, PRPF40A, PRR12, PRR14L, PRRC2C, PSMA2, PSME4, PSMF1, PTEN, PTP4A1, PTPN4, PTPRD, PTPRF, PTPRM, PTTG1IP, PTX3, PURA, PURG, PXDN, PXYLP1, QKI, QSER1, R3HDM4, RAB12, RAB1A, RAB21, RAB2B, RAB30, RABGAP1, RABL6, RACK1, RAD51C, RALA, RALGPS1, RANBP1, RANGAP1, RASSF8, RBAK, RBCK1, RBM12, RBM28, RBM33, RCAN3, REEP3, REL, RELA, REST, REV1, REV3L, RFX6, RGMB, RGS1, RIC1, RICTOR, RIT1, RLF, RMND5A, RNASEL, RNF11, RNF122, RNF123, RNF138, RNF141, RNF150, RNF152, RNF168, RNF19A, RNF217, RNF39, RORA, RPL3, RPL36, RPLP0, RPS15A, RPS27A, RPS4X, RREB1, RRM1, RSPRY1, RTL10, RTL6, RUFY3, RUNDC1, RUSC1, S1PR3, SACK1H, SACS, SAMTOR, SASH1, SBK3, SBNO1, SC5D, SCAF11, SCAMP5, SCML1, SDC2, SEC16A, SEC23A, SEC31A, SELPLG, SEPHS1, SERBP1, SERPINB6, SERPINB9, SERPINH1, SESTD1, SET, SETD5, SETD7, SFPQ, SGK1, SGSM2, SGTB, SH3GL1, SH3GLB1, SH3PXD2A, SH3PXD2B, SIAH1, SIKE1, SKI, SKP2, SLC16A1, SLC16A3, SLC19A1, SLC25A13, SLC25A17, SLC25A36, SLC25A5, SLC26A11, SLC2A3, SLC31A1, SLC35B4, SLC38A1, SLC39A10, SLC39A9, SLC41A3, SLC43A2, SLC71A1, SLC7A2, SLFN11, SMAD2, SMARCA1, SMARCC1, SMARCE1, SMC1A, SMPD4, SMS, SNAPC4, SND1, SNIP1, SNN, SNRK, SNX11, SNX5, SOCS7, SON, SOS1, SOWAHC, SOX11, SOX12, SOX4, SP1, SPAG9, SPARC, SPDL1, SPEN, SPIN4, SPINT1, SPRTN, SPRY1, SPRY4, SPTAN1, SPTBN4, SPTLC2, SQLE, SREBF1, SRPRA, SRPX, SRSF10, SS18L1, STK38, STK38L, STMN2, STMP1, STRN, STX12, STX16, STYX, SUB1, SUFU, SUN1, SWAP70, SYT16, SYT7, TACC1, TAF11, TAF5, TAOK1, TAS2R14, TASOR, TASOR2, TBC1D7, TBX18, TCF4, TCP1, TDG, TET2, TET3, TFAP2C, TFCP2, TGFB2, THADA, THAP2, THBS1, THEMIS2, THOP1, TIAL1, TIMM44, TIMP2, TIPRL, TKT, TM9SF3, TMED2, TMED9, TMEM123, TMEM127, TMEM178B, TMEM181, TMEM267, TMEM70, TMEM91, TMF1, TMOD3, TMPO, TMTC3, TNFAIP3, TNFRSF10B, TNFRSF1A, TNFRSF21, TNRC18, TNRC6A, TNRC6B, TOP2A, TOPORS, TP53, TP53BP1, TP53INP1, TPK1, TPM1, TRA2B, TRAK2, TRAM1, TRAM2, TRIL, TRIM37, TRIM44, TRPS1, TSC22D3, TSPAN1, TSPAN14, TSPAN8, TUB, TUBD1, TUBGCP3, TUT7, TXNDC16, TXNRD1, TYMS, U2AF2, U2SURP, UBA1, UBC, UBE3B, UBTD2, UBXN2A, UHMK1, ULBP2, ULK1, URGCP, USH2A, USO1, USP10, USP31, USP37, USP42, VCAN, VCL, VCPIP1, VCPKMT, VDAC1, VEGFA, VPS13A, VPS26B, VPS37C, WASF2, WASF3, WBP1L, WDFY1, WDHD1, WDR26, WDR4, WDR41, WEE1, WHR1, WNK1, WNT4, WSB2, WWTR1, XBP1, XK, XKR7, XPNPEP1, XPOT, YBX3, YOD1, YPEL2, YTHDF1, YWHAE, YWHAH, YY1, ZBTB10, ZBTB21, ZBTB34, ZBTB37, ZBTB41, ZBTB47, ZBTB5, ZC3H11A, ZC3H14, ZCCHC14, ZDHHC5, ZFHX3, ZFP36, ZFP36L1, ZFP91, ZFYVE26, ZFYVE27, ZKSCAN4, ZMIZ1, ZNF155, ZNF160, ZNF200, ZNF282, ZNF292, ZNF318, ZNF346, ZNF431, ZNF45, ZNF507, ZNF512B, ZNF518A, ZNF518B, ZNF614, ZNF639, ZNF652, ZNF682, ZNF696, ZNF770, ZNF827, ZRANB1, ZSCAN25
Column: oncotarget-08-96154-s004.xls-Targets-HG-IEN_vs_NM-Unnamed_16
Caption: were related to ‘microRNAs in cancer’, ‘proteoglycans in cancer’, ‘hepatitis B’ and ‘cell cycle’ (**Supplementary Table 4**)

Genes (244): ABHD14B, ABL2, ACSL3, ADD3, ALMS1, AMBRA1, ANAPC10, ANLN, ANP32E, AREL1, ARID1A, ASF1A, ASXL2, ATP11C, BCDIN3D, BICRAL, BMP2K, C4orf46, C5orf34, C5orf63, CAMKK2, CAMTA2, CAPZB, CCDC174, CCDC6, CCT6A, CCZ1B, CD164, CD200R1, CDIPT, CDKN1B, CEBPD, CEMIP2, CEP43, CEP83, CFAP68, CGAS, COL3A1, CRBN, DCAF10, DDI2, DDX10, DDX17, DEPDC1B, DNAJB9, DNAJC18, DRG1, DYNC1LI2, DYRK1A, EHD2, EI24, EIF2AK2, ELF2, EPDR1, ERH, FAR1, FBXO30, FLNA, FNDC3B, FYRD1, G3BP2, GATAD1, GDAP1, GMFB, GNB1, GOLGA8A, GPRC5A, GPX4, GTF2A1, GTF2I, HDAC2, HELB, HIPK1, HMOX2, HOXB6, HS6ST2, HUWE1, IARS1, IGFBP3, IL1RAP, IL21R, INTS14, IPO7, KANSL1, KDM5C, KDM6A, KHDC4, KIAA0040, KIDINS220, KLHL15, KMT2E, KPNA6, LCOR, LCORL, LDLR, LEPROT, LIN28B, LYPD3, MAFG, MAN2B1, MBD6, MBP, MCM3, MCM3AP, MCUR1, MDFIC, MRPL2, MRPL50, MTPAP, MTRF1L, MYL6, MYLIP, N4BP2L2, NDUFAF8, NEDD9, NEMP1, NIPBL, NISCH, NMT2, NOB1, NUFIP2, OTUD3, PAPPA, PARG, PBX2, PCCA, PCMTD1, PDLIM5, PDS5A, PHC3, PHF20L1, PHLPP2, PIK3R1, PIKFYVE, PIR, PKP4, PLPP5, PMAIP1, POR, PPP1R12A, PPP1R8, PPP2R5A, PPP3R1, PRDM6, PRKCE, PRKDC, PSMD1, PTGES3, PTP4A2, PUM2, R3HDM2, RAB11FIP5, RAB14, RAB18, RAB22A, RAD54B, RC3H1, REEP4, RERE, RFX5, RGMB, RIMOC1, RNF122, RNF149, RNF38, RO60, RPL37, RSF1, RSPRY1, RUNX1, SDC2, SEC31A, SERBP1, SFPQ, SFT2D2, SH3PXD2A, SHC1, SLC25A13, SLC2A13, SLC7A2, SLC7A5, SMAD2, SOCS3, SOCS4, SON, SOX17, SPATA2, SPRED2, SRSF2, STARD3NL, STT3B, STYX, SUCO, SUPT6H, TAF3, TAF4, TAOK1, TBL1XR1, TDRD15, TGFBR1, THAP5, THBS1, TMED10, TMEM123, TMEM170B, TMEM86B, TNFRSF25, TNPO1, TNRC6B, TOP3A, TRIM23, TYMS, UHMK1, UNC50, WBP11, WWTR1, XPO4, XRCC5, ZBTB33, ZBTB34, ZNF100, ZNF107, ZNF117, ZNF134, ZNF148, ZNF253, ZNF267, ZNF268, ZNF43, ZNF430, ZNF431, ZNF451, ZNF493, ZNF622, ZNF626, ZNF675, ZNF676, ZNF681, ZNF714, ZNF724, ZNF730, ZNF772, ZNFX1, ZZZ3
Column: oncotarget-08-96154-s004.xls-Targets-HG-IEN_vs_NM-Unnamed_17
Caption: were related to ‘microRNAs in cancer’, ‘proteoglycans in cancer’, ‘hepatitis B’ and ‘cell cycle’ (**Supplementary Table 4**)

Paper: PMC5707088 (part 13 of 17)
